Paper: PMC8263564
Gene lists read by software from the paper's tables and supplementary files (Rummagene). Names were converted to human gene symbols, whatever the organism studied; row order is not kept.

Column: 41467_2021_24348_MOESM7_ESM.xlsx-Structural_Variants-Unnamed_4
Caption: DELLY (v0.7.7), NovoBreak (v1.1.3)) followed by filtration and annotation using MAVIS (v1.8.4) (Supplementary data **5**)  Supplementary data 5
Genes (834): ABCA1, ABCA2, ABCA5, ABCC8, ABI3BP, ACAT1, ACO1, ACTB, ACTR1A, ACVR2A, ADAMTS12, ADAMTS2, ADAMTS9, ADARB2, ADGRB3, ADGRL3, ADPRHL1, AFF3, AFF4, AGBL4, AGO1, AGO2, AHDC1, AHR, AIG1, AIMP1, AKAP13, AKT3, ALDH1L1, ALDH3B1, ALDH7A1, ALG13, ALG14, ALYREF, AMDHD2, AMOTL1, ANAPC5, ANGPTL5, ANK1, ANKFN1, ANKRD36B, ANKRD46, ANO4, ANTXR1, AP3B1, APAF1, APCDD1L, ARB2A, ARCN1, ARFIP1, ARHGAP12, ARHGAP32, ARHGAP44, ARHGEF17, ARID1B, ARID4A, ARL13B, ARL8A, ARMCX4, ARPC4, ARR3, ASAP1, ASCC3, ASTN2, ATF7IP, ATG10, ATG14, ATG16L2, ATP10A, ATP11A, ATP2B2, ATP2B4, ATP6V1H, ATP8A1, ATP8B2, ATP9A, ATRN, ATXN1, AUTS2, AWAT1, AZIN1, BCAR3, BCKDHB, BCL11A, BCL2L14, BCL2L2-PABPN1, BDH2, BIN2, BIRC6, BMPER, BRD8, BRWD1, BSN, BSPH1, BTG1, C12orf42, C14orf39, C2CD3, C3, C3orf52, C8A, CACNA1B, CACNA1C, CACNA2D2, CACNG2, CADM2, CALD1, CAMK2D, CAMTA1, CARD8, CASK, CCDC102A, CCDC178, CCNB3, CCND1, CD200, CD274, CD63, CDC26, CDC40, CDC42, CDC5L, CDCA7L, CDH12, CDH13, CDH19, CDHR3, CDK14, CDKAL1, CDKN2A, CDR2, CDR2L, CELF1, CEP126, CEP290, CEP70, CEP89, CFAP20DC, CFAP44, CFAP65, CFAP69, CFAP90, CFAP97, CHEK2, CHL1, CIITA, CIROZ, CLEC16A, CLEC2L, CLIC1, CLNS1A, CLPB, CLSTN2, CNDP1, CNTLN, CNTN4, CNTN5, COG3, COL4A1, COL4A2, COL6A5, CPEB4, CPQ, CPT1A, CPVL, CR1L, CRACDL, CREB5, CRMP1, CROCC2, CRYM, CSE1L, CSF2RA, CSMD1, CSMD2, CSNK1G3, CTDSPL2, CTNNA1, CTSO, CUL2, CUL5, CUX1, CUX2, CXCL2, CYB5R1, CYLD, DAB1, DACH1, DCC, DCDC2, DCN, DCUN1D1, DCUN1D5, DDX5, DGKB, DHRSX, DHX36, DIAPH3, DIS3L2, DLAT, DLG2, DLGAP1, DLGAP2, DMD, DNAH14, DNAH3, DNAH6, DNAJC10, DNER, DOCK10, DOCK3, DOCK8, DOCK9, DPP3, DPY19L4, DPYSL5, DRG1, DSCAM, DUSP4, DYNC2I1, DZIP1, EBF1, EBF3, ECPAS, ECT2L, EEPD1, EFCAB13, EFR3A, EHBP1, EHF, EHMT1, EIF1, EIF3J, EIF4E, EIF4E2, EIF4EBP1, EIF5, ELAVL4, ELF1, ELP6, EP300, EPB41L1, EPB41L2, EPC1, EPHA6, EPS15L1, EPYC, EQTN, ERBB4, ERC1, ERC2, ERG, ERO1B, EVC2, EXOC2, EXOC3L1, EYA2, EYS, FAM135B, FAM180A, FAM194C, FAM222B, FANCD2, FANCL, FARS2, FAT2, FAT4, FAXDC2, FBXL17, FBXO31, FBXW7, FCHSD2, FETUB, FGD3, FGF12, FGFR3, FHIT, FILIP1L, FKBP6, FLI1, FLVCR1, FMC1-LUC7L2, FMN1, FNDC3A, FOCAD, FOLR3, FOXA3, FOXP1, FRMD4A, FRRS1, FRY, FSTL4, FSTL5, G2E3, GABRA1, GABRA3, GABRA6, GABRG3, GABRR2, GADL1, GALNT2, GALNTL6, GAREM2, GART, GBA3, GBE1, GDF7, GEN1, GGT1, GLIS3, GLRA2, GMDS, GNAI1, GNB4, GNG12, GOPC, GPC5, GPC6, GPLD1, GPN2, GPR150, GRB10, GRIN2A, GRK4, GRM1, GRM5, GRM7, GRXCR1, GSS, GSTCD, GUCA1B, GULP1, GUSB, HDLBP, HERPUD2, HIBADH, HIF1A, HIF3A, HINFP, HIP1, HK2, HLA-C, HLA-DQA2, HLA-DRB1, HM13, HORMAD1, HPCAL1, HS3ST1, HS6ST3, HSPG2, HTR2A, IARS1, ICA1, IFT52, IGF2BP2, IGFBP3, IGHMBP2, IL16, IL1RAPL2, IL31RA, IL3RA, ILF3, INSYN1, INTS4, INTU, IPCEF1, IQSEC2, IRAK2, IRF2, IRF8, ITGA2, ITGA4, ITGA6, ITGA8, ITGBL1, ITPR1, ITPR3, JAK2, JARID2, JUP, KALRN, KCNAB1, KCNB2, KCNH5, KCNIP1, KCNJ1, KCNK10, KCNMB2, KCNQ3, KCTD18, KCTD3, KCTD8, KDM4C, KDM6A, KIAA0513, KIAA1217, KIAA2012, KIF22, KIF5C, KIRREL3, KISS1, KLHL4, KLKB1, KMT2E, KPNA6, KRTAP5-10, KYNU, LAMA2, LCP2, LDLRAD3, LEMD3, LETM2, LGALS3BP, LHFPL2, LHFPL4, LHFPL6, LHX2, LIMA1, LIPA, LPIN1, LRBA, LRCH3, LRGUK, LRIG3, LRP1, LRP1B, LRP2, LRRC4C, LRRC8C, LSAMP, LSM1, LSM2, LTBP1, LUC7L2, LY86, LYRM4, MACO1, MACROD1, MACROD2, MADD, MAGI2, MAML2, MAP3K13, MAP3K19, MAP6, MAPK10, MAPKAP1, MARCHF1, MBD5, MBTD1, MDN1, MEST, MGAT4A, MGAT4C, MICU3, MME, MMP2, MOG, MPC1, MPDU1, MPPED1, MRPS18A, MRPS22, MRTFB, MSH6, MSRA, MTMR2, MTUS2, MXI1, MYO10, MYO16, MYO9B, NAALADL2, NACA, NBAS, NCBP3, NCOR1, NDE1, NDOR1, NDST4, NEB, NEIL3, NF1, NFKB2, NFYA, NHLRC3, NIPBL, NKAIN2, NLGN4Y, NLRC5, NOP53, NOTCH1, NOVA1, NPAS2, NR3C2, NR5A2, NRG2, NRG3, NSG2, NSMAF, NSMCE2, NSUN3, NTRK2, NUB1, NUBPL, NUDC, NUDCD1, NUDT21, NUDT9, NUMA1, NUP160, ODC1, OGFRL1, OMA1, OPCML, OR2L13, OTOA, P2RY6, PAAF1, PAF1, PAPPA2, PARD3, PARD3B, PARP10, PASD1, PAX3, PBX3, PCCA, PCDH11Y, PCDH7, PCDHB16, PCED1B, PCNA, PDE10A, PDE1A, PDE4D, PDE5A, PDLIM2, PDPK1, PES1, PEX3, PEX5L, PHACTR1, PHF20, PHF21A, PHKA1, PHLDA1, PIK3C2G, PIP4P2, PIP5K1B, PKHD1, PLCB1, PLD1, PLEK, PLEKHA5, PLPP1, POLA2, POLR1B, POMK, POU6F2, PPFIA3, PPM1E, PPP1R11, PPP1R9A, PPP2R2B, PPP2R3A, PPP6R2, PPP6R3, PRDM5, PRICKLE2, PRIMPOL, PRKCH, PRKN, PRRG3, PSG6, PSIP1, PTDSS1, PTGES2, PTK2, PTPN12, PTPN3, PTPRD, PTPRN2, PUS10, RAB21, RAB27B, RAB41, RABGAP1, RAD51B, RAF1, RALGAPA1, RALYL, RANGAP1, RAP1GAP, RAPGEF2, RAPGEF5, RARB, RASSF2, RB1, RB1CC1, RBFOX1, RBM28, RBPMS, RCBTB2, RCC1, RECK, RELT, REV3L, RGL1, RHBDD1, RHOT1, RIC1, RIGI, RIPOR1, RNF103, RNF169, RNF17, RNF217, RNF220, ROBO1, ROBO2, ROS1, RP2, RPA3, RPL22, RPL31, RPTOR, RRS1, RSF1, RSRC1, RTN4IP1, RUNX1, RYK, SAE1, SAMSN1, SBF1, SCAI, SCMH1, SCN9A, SCUBE1, SDK1, SEMA3D, SENP2, SGSM1, SH3GL2, SHANK2, SHISA6, SHROOM4, SIKE1, SINHCAF, SKIC3, SLC14A2, SLC22A24, SLC24A1, SLC25A21, SLC25A3, SLC26A7, SLC35F2, SLC35H1, SLC6A9, SLC7A10, SLC9A7, SLC9B2, SLF1, SLIT2, SMAD5, SMAP2, SMIM7, SMU1, SMYD3, SNAPC1, SND1, SNIP1, SNRPD3, SNTB2, SNX14, SNX19, SNX24, SOX13, SOX6, SPAG5, SPARCL1, SPART, SPATA31A1, SPDYE3, SPEF2, SPINK4, SPINK5, SPOCK1, SPRED1, SPSB4, SPTLC1, SRXN1, SSBP2, SSC5D, ST6GALNAC3, STAU2, STXBP5, SUCLA2, SULT1A1, SUSD1, SYN3, SYT17, SYVN1, TAF2, TAF5L, TAFA1, TAFA2, TANK, TBC1D1, TBC1D4, TBX2, TCF12, TECPR2, TEKT5, TENM4, TFB1M, TFPI, TGFBR2, THBS1, THBS2, THEMIS, TIE1, TIMMDC1, TIMP2, TIPARP, TIPIN, TIRAP, TLN2, TMEM108, TMEM132B, TMEM132C, TMEM132D, TMEM164, TMEM182, TMEM204, TMEM268, TMEM51, TMPRSS2, TMTC2, TNC, TNFSF11, TNIK, TNS3, TOB2, TOMM70, TOP6BL, TP53, TP63, TPD52, TPD52L1, TPK1, TPRG1, TRAF1, TRAF3, TRAPPC9, TRIM2, TRIO, TRPC5, TRPC7, TRPM3, TRPM4, TSC1, TSC2, TSHZ2, TSLIG1, TSPAN3, TTC28, TTC29, TTC3, TTC7A, TTC8, TTL, TTLL1, TTLL11, TVP23A, TXLNA, TXLNG, TXNRD3, U2AF2, UBAP1, UBAP2L, UBE2B, UBE2E1, UBE2R2, UBE2V2, UBOX5, UCP3, ULK2, UNC79, UPF2, USH2A, USP9X, UTY, VDAC1, VEZT, VMP1, VPS35L, VPS53, VRK2, VSTM2A, VTCN1, VWA8, WASHC2C, WDR43, WDR45, WIPF3, WWOX, XRCC4, ZBTB20, ZBTB38, ZBTB5, ZC3H15, ZCCHC17, ZDHHC11, ZDHHC14, ZDHHC4, ZEB2, ZFPM1, ZMAT2, ZMAT4, ZMYM1, ZMYM2, ZNF121, ZNF407, ZNF423, ZNF462, ZNF484, ZNF521, ZNF608, ZNF724, ZNF729, ZNF804A, ZNRF1

Column: 41467_2021_24348_MOESM7_ESM.xlsx-Structural_Variants-Unnamed_6
Caption: DELLY (v0.7.7), NovoBreak (v1.1.3)) followed by filtration and annotation using MAVIS (v1.8.4) (Supplementary data **5**)  Supplementary data 5
Genes (970): ABCA5, ABHD3, ABI3BP, ABTB2, ABTB3, ACAD11, ACER3, ACTR1A, ACVR2A, ADAMTS12, ADAMTS20, ADARB2, ADGRB3, ADGRL3, ADGRV1, ADIPOR2, AGAP1, AGBL4, AGO2, AGPAT2, AJAP1, AKAP13, AKAP6, AKR1E2, AKT3, ALDH1L1, ALDH3B1, ALDH7A1, ALG14, ALK, ALYREF, AMBRA1, AMOTL1, AMY2B, ANAPC5, ANK1, ANK2, ANKRD36B, ANKRD46, ANKS1B, ANO1, ANO2, ANO7, AP1S3, APAF1, APBB1IP, APCDD1L, APP, ARAP1, ARB2A, ARCN1, ARHGAP10, ARHGAP12, ARHGAP15, ARHGAP44, ARHGEF12, ARHGEF2, ARID1B, ARID3B, ARID5B, ARK2N, ARL13B, ARL15, ARL8A, ARMCX4, ARSB, ART4, ASAP1, ASCC3, ATAD2B, ATE1, ATF7, ATF7IP, ATG10, ATG14, ATG16L2, ATG7, ATM, ATP10B, ATP1B1, ATP2B2, ATP2C1, ATP2C2, ATP6V0B, ATP6V1C1, ATP8A1, ATP8B1, ATP9B, ATXN1, AUTS2, AZI2, AZIN1, B3GLCT, BAIAP2L2, BCAP29, BCAR3, BCAS3, BCKDHB, BCL11A, BCL6B, BCL9L, BIRC3, BMP6, BMPR1B, BORCS5, BRINP3, BRIP1, BRWD1, BSPH1, BTBD8, BTG1, C12orf42, C2CD3, C5AR1, C8A, CAB39L, CACNA1C, CACNA2D3, CADM1, CADM2, CALD1, CAMK1G, CAMK2D, CAMK4, CAMTA1, CAPN12, CARNS1, CASK, CATSPERT, CBFB, CCDC102A, CCDC170, CCDC69, CCDC83, CCDC85A, CCDC88B, CCDC91, CCNY, CCZ1B, CD274, CD46, CD63, CD82, CDC42, CDC42BPA, CDC5L, CDH12, CDHR3, CDK18, CDK2AP1, CDK8, CDKAL1, CDKN2A, CDR2, CDR2L, CEACAM16, CELF2, CEMIP, CENPO, CEP126, CEP135, CEP295, CEP57, CEP70, CEP83, CERS6, CFAP300, CFAP65, CFAP69, CHCHD6, CHD2, CHL1, CHRDL1, CHRNA9, CHST11, CHST3, CIITA, CLEC2L, CLIC4, CLIP4, CLSTN2, CMSS1, CNBD1, CNR2, CNTLN, CNTN4, CNTN5, COL14A1, COL19A1, COL24A1, COPB1, COQ4, COQ5, CPD, CPEB4, CPLX3, CPNE3, CPNE8, CPXM2, CR1, CRADD, CRLF3, CROCC2, CRYBG3, CSF2RA, CSMD1, CSMD2, CSMD3, CSRNP3, CTIF, CTNNA1, CTNNA3, CTNNBL1, CTNND1, CTSO, CXCL2, CYLD, CYTH1, DAPL1, DBX2, DCC, DDB1, DDR2, DDX25, DDX39B, DDX5, DENND1A, DENND4C, DENND5A, DERA, DFFB, DGKH, DIAPH2, DIAPH3, DIS3L2, DLEC1, DLG2, DLGAP1, DLGAP2, DLGAP5, DNAH14, DNAH2, DNAH6, DNAI7, DNAJC13, DNAJC24, DNER, DNMT1, DOCK9, DOK6, DPH6, DRC11, DRC12, DYNC2H1, DYRK1A, DYRK4, DZIP1, E2F7, EBF3, EDARADD, EEPD1, EFCAB11, EFCAB13, EFHD2, EFR3A, EHD1, EHF, EHMT1, EIF1, EIF3J, EIF4B, EIF4E3, EIF5, ELF1, ELL, EMC3, EML6, EMP2, EP300, EPB41L2, EPC1, EPHA5, EPHA6, EPHB1, EPS8L2, EPYC, ERBB4, ERC1, ERC2, ERG, ERO1B, ESRRA, ESS2, ETS1, ETV6, EVI5, EXOC2, EXOC3L4, EXOC6, EXOSC10, EYA2, EYS, FAF1, FAM135B, FAM193A, FAM220A, FAM228A, FAM81A, FAN1, FANCL, FARS2, FBXL18, FCHSD1, FCHSD2, FDX1, FGD3, FHIT, FHOD1, FILIP1L, FLI1, FMC1-LUC7L2, FMN1, FMNL2, FNDC3A, FNIP1, FOCAD, FOLR3, FOXA3, FRMD4A, FRY, FSTL5, FYB1, G2E3, GABRG3, GADL1, GALNT1, GALNT8, GALNTL6, GART, GATAD2A, GBE1, GBF1, GCAT, GCSAML, GDI2, GEN1, GIT2, GLB1, GLI3, GLIS1, GLIS3, GMCL1, GMFG, GNB5, GOPC, GPAT3, GPC6, GPHRA, GPR68, GRID2, GRIK2, GRIN2A, GRM1, GRM7, GSC2, GSTM2, GUCA1A, H2AC6, H2BC15, H4C16, HECTD1, HELZ, HERPUD2, HEY2, HIF1AN, HLA-DQA1, HLTF, HM13, HMGB1, HMGCS2, HNRNPC, HNRNPUL2, HOXA5, HPCAL1, HS3ST4, HS6ST3, HSF2BP, HSPG2, HUNK, IFI16, IFITM3, IFNA6, IFNGR2, IGSF21, IL15, IL16, ILF3, ING1, INPP4A, INSL3, INTS4, INVS, IQCJ-SCHIP1, IRAK2, IRF9, ISY1, ITGA2, ITGA4, ITGA6, ITGA8, ITPR1, JADE1, JARID2, KALRN, KANK1, KAZN, KCNB2, KCNH1, KCNH5, KCNQ4, KCTD16, KCTD3, KDM2A, KDM2B, KDM4C, KDM5B, KDM6A, KDM6B, KDM7A, KIAA0513, KIAA0586, KIAA1217, KIAA1614, KIF13B, KIF18A, KIF1B, KIF26B, KIF2A, KIF3B, KIF5C, KIF6, KIFAP3, KIRREL3, KL, KLHL12, KLHL27, KLHL4, KLHL8, KLHL9, KLKB1, KMT2E, KPNA6, KSR1, KYNU, L3MBTL3, LANCL3, LARP1B, LATS2, LETM2, LHFPL2, LHFPL6, LIN7A, LMO3, LONP2, LRCH1, LRGUK, LRP1B, LRP5, LRP6, LRRC4C, LRRC7, LRRC8C, LRRC8D, LRRK2, LSAMP, LTA4H, LUZP1, LYRM2, MACROD1, MACROD2, MAD1L1, MADD, MAGI3, MAK, MALRD1, MAML2, MAP2K1, MAP3K11, MAP3K19, MAP6, MAPK10, MARCHF1, MARK3, MBD5, MBNL1, MBTD1, MCIDAS, MCRS1, MED13, MED26, MEMO1, MEST, METTL25, METTL25B, METTL2A, MFNG, MGAT4C, MIB1, MICAL3, MIPEP, MIPOL1, MITF, MLH1, MLXIP, MMP16, MOB3C, MPDU1, MRPS18A, MRTFA, MSH6, MSL2, MTA2, MTAP, MTDH, MTMR2, MTMR6, MTRF1, MTUS1, MTUS2, MYCBP2, MYO10, MYO1E, MYO3A, MYO6, MYSM1, N4BP2L2, NAALADL1, NAB2, NADSYN1, NAT2, NAV2, NAV3, NBAS, NBEA, NCAPH, NCBP3, NCOR1, NCR3LG1, NDE1, NDEL1, NDOR1, NDST4, NEGR1, NELL1, NELL2, NF1, NFE2L2, NHSL1, NID1, NINJ2, NIPBL, NKAIN2, NLRC5, NMB, NNT, NOA1, NOC3L, NOS1AP, NOTCH1, NPAS3, NPFFR2, NPW, NRP2, NRXN3, NSMCE2, NT5E, NTN1, NUAK1, NUCB2, NUDT21, NUDT9, NUMA1, NUP210L, NUP93, NVL, NXPE3, ODC1, OGG1, OLFM4, OSBPL10, OTOA, OTOGL, OTUB1, OTUD7A, OVCH1, OXNAD1, P4HA1, PACS1, PADI4, PAG1, PAH, PAK4, PARD3, PARN, PARVB, PCDH15, PCDH7, PCDH9, PCYOX1, PDCD1LG2, PDE1C, PDE2A, PDE4B, PDE4D, PDE4DIP, PDE5A, PDS5B, PEBP4, PELI3, PEX14, PEX7, PFN2, PHACTR4, PHF8, PHKB, PIAS2, PIBF1, PIGF, PIK3C2A, PIK3C2G, PIK3R1, PITPNB, PLD5, PLEK, PLEKHA5, PLOD1, PLPP4, PLS1, PLSCR4, POFUT3, POLA2, POLR3GL, POU2F3, POU3F2, PPARG, PPFIBP1, PPM1E, PPP1CB, PPP1R12B, PPP2R2B, PPP2R3A, PPP3CA, PPP3CC, PPP6R2, PPP6R3, PRB1, PRDM11, PRDM16, PRELID3A, PREP, PREX2, PRKCH, PRKCZ, PRKDC, PRKG1, PRKN, PRLR, PRMT8, PROM1, PRPF19, PRR4, PRRG4, PRTFDC1, PSD3, PSG6, PSG8, PSIP1, PTCHD4, PTDSS1, PTEN, PTGES3, PTGFRN, PTPRD, PTPRQ, PXDN, QDPR, QTMAN, RAB10, RAB1B, RAB27A, RAB30, RAB32, RAB3C, RAB6B, RABEP1, RABGAP1L, RAD51B, RAD9A, RALGAPA1, RALYL, RANBP2, RAPGEF6, RARB, RASGEF1B, RASSF5, RB1, RB1CC1, RBCK1, RBFOX1, RBM4, RBMS2, RBMS3, RBP1, RBPMS, RCAN1, RCN1, RCOR1, RDX, RECK, RERE, RESF1, RFC3, RFXAP, RGL1, RGMA, RGS6, RGS7, RHBDL3, RHCG, RHOT1, RITA1, RNF152, RNF19B, RNF2, RNF220, RNGTT, ROBO1, ROBO2, RPL11, RPL22, RPS2, RPS6KA1, RRP12, RRP8, RSBN1, RSF1, RSRC2, RTN3, RTTN, RUNX1, RUNX2, RUSC2, RYBP, SAE1, SAMD8, SAMSN1, SATB1, SBNO2, SCAP, SCFD1, SCGB3A2, SCN2B, SEC16A, SEMA5A, SEPTIN7, SERINC2, SERPINB3, SETBP1, SETD2, SFMBT1, SGSM1, SGSM2, SH3BP1, SH3RF2, SHANK2, SHB, SHC3, SHISA6, SHROOM3, SIAH3, SIL1, SKI, SLC13A4, SLC22A14, SLC23A2, SLC2A10, SLC35F2, SLC41A2, SLC44A5, SLC46A1, SLC6A17, SLC6A5, SLC6A9, SLC71A2, SLC7A10, SLC9B1, SLCO2B1, SLX4IP, SMAD9, SMAGP, SMIM12, SMTNL1, SMYD3, SNAPC1, SNCAIP, SNIP1, SNX14, SNX27, SNX6, SOD2, SORD, SOS2, SOX5, SOX6, SPACA7, SPAG16, SPARCL1, SPHKAP, SPNS2, SPSB1, SPTLC3, SSBP2, SSC5D, SSH2, SSU72, ST8SIA4, STAMBPL1, STAT3, STEAP2, STXBP5, STXBP6, SULT1A1, SUN1, SV2A, SVIL, SYN2, SYN3, SYNPO2, SYT1, SZT2, TACC3, TACR2, TANGO6, TANK, TARDBP, TATDN2, TBC1D5, TCF12, TECPR2, TEKT5, TENM4, TET2, TFPI, TGFB2, TGFBR2, THADA, THBS1, THBS2, THRB, TIE1, TIMCC, TIMMDC1, TIMP2, TIPARP, TIPIN, TMCC2, TMCO4, TMEM108, TMEM132B, TMEM132C, TMEM132D, TMEM150C, TMEM171, TMEM178B, TMEM203, TMEM54, TMOD3, TMPRSS4, TMTC2, TNFAIP3, TNFSF11, TNFSF14, TNNI1, TNPO1, TNR, TOP6BL, TP53, TPCN2, TPD52, TPRG1, TRAF3, TRAM2, TRAP1, TRAPPC10, TRHDE, TRIB2, TRIM6-TRIM34, TRIM9, TRIO, TRPC4, TSC1, TSPAN18, TTC28, TTC3, TTC32, TTC7A, TTLL1, TUT4, TVP23A, TXLNG, TXNRD3, U2AF2, UBAC1, UBAP2L, UBE2B, UBE2E1, UBE2V2, UBE3D, UNC13C, UNC5D, UNC79, UPF2, USH2A, USP25, USP48, USP9X, UTP18, UVRAG, VAPA, VCAN, VMP1, VPS13C, VPS35L, VPS53, VPS8, WDPCP, WDR26, WDR55, WDR76, WWC1, WWC2, WWTR1, YAF2, YEATS4, YIF1A, YJU2, ZBTB20, ZBTB3, ZC3H15, ZC3H8, ZDHHC11B, ZFP36L1, ZFP64, ZFP91, ZFPM1, ZFPM2, ZFYVE9, ZMIZ1, ZMYM5, ZNF143, ZNF217, ZNF257, ZNF407, ZNF423, ZNF429, ZNF521, ZNF541, ZNF573, ZNF670, ZNF761

Column: 41467_2021_24348_MOESM7_ESM.xlsx-Structural_Variants-Unnamed_7
Caption: DELLY (v0.7.7), NovoBreak (v1.1.3)) followed by filtration and annotation using MAVIS (v1.8.4) (Supplementary data **5**)  Supplementary data 5
Genes (835): ABCA1, ABCA2, ABCA5, ABCC8, ABI3BP, ACAT1, ACO1, ACTB, ACTR1A, ACVR2A, ADAMTS12, ADAMTS2, ADAMTS9, ADARB2, ADGRB3, ADGRL3, ADPRHL1, AFF3, AFF4, AGBL4, AGO1, AGO2, AHDC1, AHR, AIG1, AIMP1, AKAP13, AKT3, ALDH1L1, ALDH3B1, ALDH7A1, ALG13, ALG14, ALYREF, AMDHD2, AMOTL1, ANAPC5, ANGPTL5, ANK1, ANKFN1, ANKRD36B, ANKRD46, ANO4, ANTXR1, AP3B1, APAF1, APCDD1L, ARB2A, ARCN1, ARFIP1, ARHGAP12, ARHGAP32, ARHGAP44, ARHGEF17, ARID1B, ARID4A, ARL13B, ARL8A, ARMCX4, ARPC4, ARR3, ASAP1, ASCC3, ASTN2, ATF7IP, ATG10, ATG14, ATG16L2, ATP10A, ATP11A, ATP2B2, ATP2B4, ATP6V1H, ATP8A1, ATP8B2, ATP9A, ATRN, ATXN1, AUTS2, AWAT1, AZIN1, BCAR3, BCKDHB, BCL11A, BCL2L14, BCL2L2-PABPN1, BDH2, BIN2, BIRC6, BMPER, BRD8, BRWD1, BSN, BSPH1, BTG1, C12orf42, C14orf39, C2CD3, C3, C3orf52, C8A, CACNA1B, CACNA1C, CACNA2D2, CACNG2, CADM2, CALD1, CAMK2D, CAMTA1, CARD8, CASK, CCDC102A, CCDC178, CCNB3, CCND1, CD200, CD274, CD63, CDC26, CDC40, CDC42, CDC5L, CDCA7L, CDH12, CDH13, CDH19, CDHR3, CDK14, CDKAL1, CDKN2A, CDR2, CDR2L, CELF1, CEP126, CEP290, CEP70, CEP89, CFAP20DC, CFAP44, CFAP65, CFAP69, CFAP90, CFAP97, CHEK2, CHL1, CIITA, CIROZ, CLEC16A, CLEC2L, CLIC1, CLNS1A, CLPB, CLSTN2, CNDP1, CNTLN, CNTN4, CNTN5, COG3, COL4A1, COL4A2, COL6A5, CPEB4, CPQ, CPT1A, CPVL, CR1L, CRACDL, CREB5, CRMP1, CROCC2, CRYM, CSE1L, CSF2RA, CSMD1, CSMD2, CSNK1G3, CTDSPL2, CTNNA1, CTSO, CUL2, CUL5, CUX1, CUX2, CXCL2, CYB5R1, CYLD, DAB1, DACH1, DCC, DCDC2, DCN, DCUN1D1, DCUN1D5, DDX5, DGKB, DHRSX, DHX36, DIAPH3, DIS3L2, DLAT, DLG2, DLGAP1, DLGAP2, DMD, DNAH14, DNAH3, DNAH6, DNAJC10, DNER, DOCK10, DOCK3, DOCK8, DOCK9, DPP3, DPY19L4, DPYSL5, DRG1, DSCAM, DUSP4, DYNC2I1, DZIP1, EBF1, EBF3, ECPAS, ECT2L, EEPD1, EFCAB13, EFR3A, EHBP1, EHF, EHMT1, EIF1, EIF3J, EIF4E, EIF4E2, EIF4EBP1, EIF5, ELAVL4, ELF1, ELP6, EP300, EPB41L1, EPB41L2, EPC1, EPHA6, EPS15L1, EPYC, EQTN, ERBB4, ERC1, ERC2, ERG, ERO1B, EVC2, EXOC2, EXOC3L1, EYA2, EYS, FAM135B, FAM180A, FAM194C, FAM222B, FANCD2, FANCL, FARS2, FAT2, FAT4, FAXDC2, FBXL17, FBXO31, FBXW7, FCHSD2, FETUB, FGD3, FGF12, FGFR3, FHIT, FILIP1L, FKBP6, FLI1, FLVCR1, FMC1-LUC7L2, FMN1, FNDC3A, FOCAD, FOLR3, FOXA3, FOXP1, FRMD4A, FRRS1, FRY, FSTL4, FSTL5, G2E3, GABRA1, GABRA3, GABRA6, GABRG3, GABRR2, GADL1, GALNT2, GALNTL6, GAREM2, GART, GBA3, GBE1, GDF7, GEN1, GGT1, GLIS3, GLRA2, GMDS, GNAI1, GNB4, GNG12, GOPC, GPC5, GPC6, GPLD1, GPN2, GPR150, GRB10, GRIN2A, GRK4, GRM1, GRM5, GRM7, GRXCR1, GSS, GSTCD, GUCA1B, GULP1, GUSB, HDLBP, HERPUD2, HIBADH, HIF1A, HIF3A, HINFP, HIP1, HK2, HLA-C, HLA-DQA2, HLA-DRB1, HM13, HORMAD1, HPCAL1, HS3ST1, HS6ST3, HSPG2, HTR2A, IARS1, ICA1, IFT52, IGF2BP2, IGFBP3, IGHMBP2, IL16, IL1RAPL2, IL31RA, IL3RA, ILF3, INSYN1, INTS4, INTU, IPCEF1, IQCJ-SCHIP1, IQSEC2, IRAK2, IRF2, IRF8, ITGA2, ITGA4, ITGA6, ITGA8, ITGBL1, ITPR1, ITPR3, JAK2, JARID2, JUP, KALRN, KCNAB1, KCNB2, KCNH5, KCNIP1, KCNJ1, KCNK10, KCNMB2, KCNQ3, KCTD18, KCTD3, KCTD8, KDM4C, KDM6A, KIAA0513, KIAA1217, KIAA2012, KIF22, KIF5C, KIRREL3, KISS1, KLHL4, KLKB1, KMT2E, KPNA6, KRTAP5-10, KYNU, LAMA2, LCP2, LDLRAD3, LEMD3, LETM2, LGALS3BP, LHFPL2, LHFPL4, LHFPL6, LHX2, LIMA1, LIPA, LPIN1, LRBA, LRCH3, LRGUK, LRIG3, LRP1, LRP1B, LRP2, LRRC4C, LRRC8C, LSAMP, LSM1, LSM2, LTBP1, LUC7L2, LY86, LYRM4, MACO1, MACROD1, MACROD2, MADD, MAGI2, MAML2, MAP3K13, MAP3K19, MAP6, MAPK10, MAPKAP1, MARCHF1, MBD5, MBTD1, MDN1, MEST, MGAT4A, MGAT4C, MICU3, MME, MMP2, MOG, MPC1, MPDU1, MPPED1, MRPS18A, MRPS22, MRTFB, MSH6, MSRA, MTMR2, MTUS2, MXI1, MYO10, MYO16, MYO9B, NAALADL2, NACA, NBAS, NCBP3, NCOR1, NDE1, NDOR1, NDST4, NEB, NEIL3, NF1, NFKB2, NFYA, NHLRC3, NIPBL, NKAIN2, NLGN4Y, NLRC5, NOP53, NOTCH1, NOVA1, NPAS2, NR3C2, NR5A2, NRG2, NRG3, NSMAF, NSMCE2, NSUN3, NTRK2, NUB1, NUBPL, NUDC, NUDCD1, NUDT21, NUDT9, NUMA1, NUP160, ODC1, OGFRL1, OMA1, OPCML, OR2L13, OTOA, P2RY6, PAAF1, PAF1, PAPPA2, PARD3, PARD3B, PARP10, PASD1, PAX3, PBX3, PCCA, PCDH11Y, PCDH7, PCDHB16, PCED1B, PCNA, PDE10A, PDE1A, PDE4D, PDE5A, PDLIM2, PDPK1, PES1, PEX3, PEX5L, PHACTR1, PHF20, PHF21A, PHKA1, PHLDA1, PIK3C2G, PIP4P2, PIP5K1B, PKHD1, PLCB1, PLD1, PLEK, PLEKHA5, PLPP1, POLA2, POLR1B, POMK, POU6F2, PPFIA3, PPM1E, PPP1R11, PPP1R9A, PPP2R2B, PPP2R3A, PPP6R2, PPP6R3, PRDM5, PRICKLE2, PRIMPOL, PRKCH, PRKN, PRRG3, PSG6, PSIP1, PTDSS1, PTGES2, PTK2, PTPN12, PTPN3, PTPRD, PTPRN2, PUS10, RAB21, RAB27B, RAB41, RABGAP1, RAD51B, RAF1, RALGAPA1, RALYL, RANGAP1, RAP1GAP, RAPGEF2, RAPGEF5, RARB, RASSF2, RB1, RB1CC1, RBFOX1, RBM28, RBPMS, RCBTB2, RCC1, RECK, RELT, REV3L, RGL1, RHBDD1, RHOT1, RIC1, RIGI, RIPOR1, RNF103, RNF169, RNF17, RNF217, RNF220, ROBO1, ROBO2, ROS1, RP2, RPA3, RPL22, RPL31, RPTOR, RRS1, RSF1, RSRC1, RTN4IP1, RUNX1, RYK, SAE1, SAMSN1, SBF1, SCAI, SCMH1, SCN9A, SCUBE1, SDK1, SEMA3D, SENP2, SGSM1, SH3GL2, SHANK2, SHISA6, SHROOM4, SIKE1, SINHCAF, SKIC3, SLC14A2, SLC22A24, SLC24A1, SLC25A21, SLC25A3, SLC26A7, SLC35F2, SLC35H1, SLC6A9, SLC7A10, SLC9A7, SLC9B2, SLF1, SLIT2, SMAD5, SMAP2, SMIM7, SMU1, SMYD3, SNAPC1, SND1, SNIP1, SNRPD3, SNTB2, SNX14, SNX19, SNX24, SOD2, SOX13, SOX6, SPAG5, SPARCL1, SPART, SPATA31A1, SPDYE3, SPEF2, SPINK4, SPINK5, SPOCK1, SPRED1, SPSB4, SPTLC1, SRXN1, SSBP2, SSC5D, ST6GALNAC3, STAU2, STXBP5, SUCLA2, SULT1A1, SUSD1, SYN3, SYT17, SYVN1, TAF2, TAF5L, TAFA1, TAFA2, TANK, TBC1D1, TBC1D4, TBX2, TCF12, TECPR2, TEKT5, TENM4, TFB1M, TFPI, TGFBR2, THBS1, THBS2, THEMIS, TIE1, TIMMDC1, TIMP2, TIPARP, TIPIN, TIRAP, TLN2, TMEM108, TMEM132B, TMEM132C, TMEM132D, TMEM164, TMEM182, TMEM204, TMEM268, TMEM51, TMPRSS2, TMTC2, TNC, TNFSF11, TNIK, TNS3, TOB2, TOMM70, TOP6BL, TP53, TP63, TPD52, TPD52L1, TPK1, TPRG1, TRAF1, TRAF3, TRAPPC9, TRIM2, TRIO, TRPC5, TRPC7, TRPM3, TRPM4, TSC1, TSC2, TSHZ2, TSLIG1, TSPAN3, TTC28, TTC29, TTC3, TTC7A, TTC8, TTL, TTLL1, TTLL11, TVP23A, TXLNA, TXLNG, TXNRD3, U2AF2, UBAP1, UBAP2L, UBE2B, UBE2E1, UBE2R2, UBE2V2, UBOX5, UCP3, ULK2, UNC79, UPF2, USH2A, USP9X, UTY, VDAC1, VEZT, VMP1, VPS35L, VPS53, VRK2, VSTM2A, VTCN1, VWA8, WASHC2C, WDR43, WDR45, WIPF3, WWOX, XRCC4, ZBTB20, ZBTB38, ZBTB5, ZC3H15, ZCCHC17, ZDHHC11, ZDHHC14, ZDHHC4, ZEB2, ZFPM1, ZMAT2, ZMAT4, ZMYM1, ZMYM2, ZNF121, ZNF407, ZNF423, ZNF462, ZNF484, ZNF521, ZNF608, ZNF724, ZNF729, ZNF804A, ZNRF1

Column: 41467_2021_24348_MOESM11_ESM.xlsx-Suppl_Figure_S9A-Unnamed_3
Genes (8): ATM, BARD1, BRCA1, BRCA2, BRIP1, CHEK2, RAD51B, TP53

Column: 41467_2021_24348_MOESM5_ESM.xlsx-Validation-Unnamed_2
Caption: To establish a comprehensive catalog of genomic aberrations in NPC, we conducted WGS of 6**3**  Supplementary data 3
Genes (76): ABCA13, AHNAK, AHNAK2, ANK2, ANKAR, ATM, BARD1, BCL6B, BCL9L, BRD4, CABIN1, CDH1, CDH23, CDH9, CDK5RAP2, CHD6, COL3A1, CREBBP, CSMD3, CYLD, DAPK1, DCHS2, DMD, DNAH10, DNAH2, DNAH3, EP400, EPHA6, ERBB3, FAT3, FAT4, FBN1, FBN2, FGFR3, HEATR1, HRAS, ICAM5, IGFN1, LRRK2, MYO7A, NFKBIA, NLRC5, NLRP10, NLRP11, NOTCH1, NUMA1, PBRM1, PCLO, PCSK5, PIK3AP1, PIK3C2A, PITPNM2, PPP1CA, PTCH1, PTCH2, PTEN, PTPN23, RALGAPA2, SNRNP200, SUN1, SUPT16H, SYNE1, TGFBR2, TP53, TRAF3, TRIOBP, TRRAP, TUBGCP6, USP15, WDR17, ZEB1, ZMYM4, ZNF423, ZNF585B, ZNF626, ZNF85

Column: 41467_2021_24348_MOESM5_ESM.xlsx-NPC_gene_panel-456_NPC-_associated_gene_panel_for_target-captured_sequencing_analysis
Caption: To establish a comprehensive catalog of genomic aberrations in NPC, we conducted WGS of 6**3**  Supplementary data 3
Genes (455): A2ML1, ABCA12, ABCA13, ABCA2, ABL1, ABL2, ACACB, ACVR2A, ACVR2B, ADAM23, ADAMTS18, ADAMTS3, ADAMTSL1, ADGRD1, ADGRL2, ADGRL3, ADGRV1, AHCTF1, AHNAK, AHNAK2, AKAP13, AKAP8, AKAP9, AKT1, AKT2, AMBRA1, ANK2, ANKAR, ANKRD36, APC, APPL2, AQP7, ARHGAP35, ARHGEF15, ARID1A, ARID1B, ARID2, ARID4B, ASH1L, ASPM, ATG13, ATM, ATR, ATRX, ATXN2L, AURKB, AXIN1, B2M, BAP1, BARD1, BCL6, BCL6B, BCL9, BCL9L, BCOR, BDP1, BID, BIRC2, BIRC3, BIRC6, BLTP1, BMP1, BMPR1A, BMPR1B, BMPR2, BORA, BRAF, BRCA1, BRCA2, BRD4, BRWD3, BTAF1, BTN2A2, BUB1, BUB1B, CABIN1, CACNA1A, CAMKK2, CASP10, CASP8, CASZ1, CBFB, CCNB3, CCND1, CCNF, CD109, CD44, CDC27, CDC42BPA, CDH1, CDH12, CDH18, CDH23, CDH9, CDK5RAP2, CDKN2A, CDKN2B, CEP192, CHD2, CHD5, CHD6, CHEK2, CHUK, CIITA, CLOCK, CNTRL, COG5, COL1A2, COL3A1, COL4A3, CPLANE1, CREB1, CREBBP, CSMD1, CSMD2, CSMD3, CSPG4, CTNND2, CUL1, CUX2, CYLD, DAPK1, DARS2, DCHS1, DCHS2, DDR2, DDX54, DIAPH3, DLC1, DLGAP3, DLL1, DMD, DMXL1, DMXL2, DNAH1, DNAH10, DNAH17, DNAH2, DNAH3, DNAH5, DNAH6, DNMT1, DNMT3A, DNMT3B, DSP, DST, E2F3, EBF1, EGFR, EIF2AK1, EP300, EP400, EPHA2, EPHA6, EPHA7, ERBB2, ERBB3, EVC2, EZH1, EZH2, F5, F8, FAT1, FAT2, FAT3, FAT4, FBN1, FBN2, FBXW10, FBXW7, FGFR1, FGFR2, FGFR3, FGFRL1, FLVCR2, FMN2, FN1, FRAS1, FRY, GLI2, GPATCH8, GPR6, H3-5, HEATR1, HECTD1, HERC1, HERC2, HIF1A, HLA-A, HLA-B, HLA-C, HLA-DRB1, HOXA2, HRAS, HUWE1, HYDIN, ICAM5, IFT54, IGFN1, IKBKE, IKBKG, IL6R, INPP4B, INTS5, IRF3, ITCH, ITGA7, ITGAD, ITPR2, JADE2, JAG1, JAG2, JAK1, JAK2, KAT6B, KDM3B, KDM4A, KDM4C, KDM5A, KDM5B, KDM6A, KIT, KMT2B, KMT2C, KMT2D, KMT2E, KRAS, LATS1, LCOR, LMTK2, LNX1, LRRK2, LTBR, MAGI2, MAP3K4, MAP4K2, MAPK6, MCM2, MCM4, MCM7, MDN1, MED12L, MET, MGA, MINDY1, MLH1, MLH3, MLKL, MMP16, MMP7, MSH2, MSH3, MSH6, MST1, MST1R, MTOR, MYBL2, MYCN, MYO6, MYO7A, NACA, NALF1, NBAS, NBEAL1, NCOA7, NCOR1, NCOR2, NEDD4, NF1, NFATC2, NFKB1, NFKB2, NFKBIA, NFKBIB, NFKBID, NFKBIE, NLRC5, NLRP10, NLRP11, NOTCH1, NOTCH2, NOTCH3, NRAS, NRG1, NRG2, NRXN2, NRXN3, NSD1, NSD2, NSMAF, NUMA1, OBSCN, OTUB1, PARP6, PAX5, PAX6, PAXIP1, PBRM1, PCDHB11, PCLO, PCMTD1, PCSK5, PDZD2, PEAK1, PEX1, PFKFB3, PFN2, PHF12, PHF14, PHIP, PIK3AP1, PIK3C2A, PIK3C2B, PIK3C2G, PIK3CA, PIK3CB, PIK3CD, PIK3CG, PINX1, PITPNC1, PITPNM2, PLCE1, PML, PMS1, PMS2, POLE, POLG, POLQ, PPP1CA, PPP2R2A, PPP2R3B, PRDM15, PTCH1, PTCH2, PTEN, PTK2, PTPN14, PTPN23, PTPRG, RALGAPA2, RALGAPB, RANBP2, RB1, RBBP8, RBM12B, RELA, RICTOR, RNF213, ROBO1, ROBO2, ROBO3, ROBO4, ROCK1, ROCK2, RPTOR, RTTN, RUFY1, RUNX2, RYR2, SAFB, SAXO6, SETD2, SLC8A2, SLIT1, SLIT2, SLIT3, SMAD2, SMAD3, SMAD4, SMARCA4, SMARCA5, SMARCC1, SMARCC2, SMG1, SMG6, SMG7, SMG8, SNRNP200, SON, SOX5, SPEF2, SRCAP, STAT2, STAT5A, STAT5B, SUN1, SUPT16H, SVIL, SYNE1, SYNE2, TAB3, TACC2, TBK1, TCF20, TCHH, TET1, TET2, TET3, TGFB1, TGFBR1, TGFBR2, TGFBR3, TLR3, TLR4, TNFAIP3, TNIK, TP53, TP53BP1, TRAF2, TRAF3, TRAK2, TRIOBP, TROAP, TRPM7, TRRAP, TSC1, TSC2, TUBGCP6, UBAP2, UBR4, UBR5, USP15, USP34, USP43, VAV2, VPS13D, WDFY3, WDR33, WNK1, YY1, ZDBF2, ZEB1, ZEB2, ZMYM4, ZNF253, ZNF254, ZNF267, ZNF28, ZNF419, ZNF423, ZNF43, ZNF430, ZNF431, ZNF521, ZNF569, ZNF585B, ZNF626, ZNF675, ZNF714, ZNF717, ZNF721, ZNF85, ZNF90, ZNF91, ZNF92
